Paper: PMC13546403
Gene lists read by software from the paper's tables and supplementary files (Rummagene). Names were converted to human gene symbols, whatever the organism studied; row order is not kept.

Column: ALZ-22-e71800-s001.docx-1-Set
Genes (18): RPS27, RPS28, RPS13, RPS21, RPS19, RPS16, RPS20, PSMD1, RPS24, RPS5, FAU, RPS23, RPS25, RPS26, RPS15, RPS17, RPS29, RPS18
